Source: Rummagene, which extracts columns of genes from supplementary tables. Genes are given as human symbols even where the study used another organism, and not in the table's order.

Genes (10): SLC30A8, ANK1, GCK, HK1, MTNR1B, G6PC2, TMPRSS6, FN3K, SPTA1, TCF7L2
Column: pone.0079767.s008.docx-0-3; pone.0079767.s009.docx-0-3; pone.0079767.s010.docx-0-3
Caption: the variants in our populations and the effect estimates derived from the respective populations (**Table S2**)  Transferability of European established loci in Asian populations. Chr, represents the chromosome number of the SNPs; Pos, position; EA, effect allele; OA, other allele; N, sample size; EAF, effect allele frequency; Beta, linear regression coefficient; SE, standard error of Beta; R_Fst, regional FST; hap_ent, haplotype entropy. The literatures from which we extracted the reported effect are given in the source column. Whenever possible, we adopted the reported effect from Soranzo, et.al. Regional FST and haplotype entropy were only calculated for each population, instead of the meta-analysis.(DOCX)  Click here for additional data file

Genes (9): SLC30A8, HK1, MTNR1B, TCF7L2, G6PC2, SPTA1, GCK, TMPRSS6, ANK1
Column: pone.0079767.nxml--Unnamed_3
Caption: 1.31. The significance was diminished after combining with the results from those without T2D (**Table 4**)  Association evidence of European established HbA1C SNPs with CKDGeneSPTA1G6PC2G6PC2,ABCB11GCKANK1SLC30A8HK1TCF7L2MTNR1BATP11A,TUBGCP3FN 3KTMPRSS6

Paper: PMC3820602
